Source: Rummagene, which extracts columns of genes from supplementary tables. Genes are given as human symbols even where the study used another organism, and not in the table's order.

Genes (12): ATM, FBN2, GAA, GCA, GGCT, GLS, GLYAT, MPG, SERPINA1, TAT, TBX1, TSHZ1
Column: msystems.01037-23-s0005.xlsx-annotated-Stop_codon
Caption: upstream gene gadW. A pBAD24-sORF15:3xFLAG plasmid, which harbors the native Shine-Dalgarno sequence of sORF15 (**Table S11**)  msystems.01037-23-s0010.xlsxPlasmids used in this study  Click here for additional data file

Paper: PMC10746267
